Paper: PMC7653182
Source: Rummagene, which extracts columns of genes from supplementary tables. Genes are given as human symbols even where the study used another organism, and not in the table's order.

Column: Table_1.docx-0-Symbol
Caption: such as TRAF2, RAF1, and NFKB1, and hypoxia-related genes such as BCL2 and MAP3K1 (**Supplementary Table S1**)  Gene list of ceramide pathway  Click here for additional data file
Genes (22): RAF1, AIFM1, NFKB1, MAPK8, MAP3K1, MAP2K1, SMPD1, BCL2, BAX, RELA, RIPK1, CYCS, MAPK1, MAP2K4, NSMAF, TRADD, CASP8, MAPK3, TNFRSF1A, TRAF2, FADD, BAD
